Paper: PMC7643478
Source: Rummagene, which extracts columns of genes from supplementary tables. Genes are given as human symbols even where the study used another organism, and not in the table's order.

Column: 12917_2020_Article_2603.nxml--Genes
Caption: manufacturer’s directions. The quantity and purity of total RNA was determined using a NanoDrop (ND-**8**)  Primers Sequences and target genes used for quantitative real-time PCRPGA5PGCAMY2APNLIPCCKCELA1GLUT1GLUT2CAT1CAT2LAT1PepT1PepT2GAPDH
Genes (9): AMY2A, PGC, PNLIP, CELA1, SLC2A2, PGA5, SLC2A1, CCK, GAPDH
